Paper: PMC4015887
Gene lists read by software from the paper's tables and supplementary files (Rummagene). Names were converted to human gene symbols, whatever the organism studied; row order is not kept.

Column: 1752-0509-7-96-S3.pdf-0-Unnamed_1
Caption: The sixteen proteins determined with more than **3**  Additional file 3The major annotation clusters of the 16 UniProt identifiers with the largest number of PPIs. The UniProt identifier list is provided in Table 3. The clusters were determined by the functional annotation software DAVID using all relevant gene annotation categorizations  Click here for file
Genes (13): EGFR EP300 ESR1 GRB2 HDAC1 HDAC5 IKBKG MYC SRC TP53 TRAF6 UBC YWHAZ

Column: 1752-0509-7-96-S3.pdf-1-Unnamed_3
Genes (14): EGFR EP300 ESR1 GRB2 HDAC1 HDAC5 IKBKG MYC SRC TP53 TRAF6 UBC YWHAG YWHAQ

Column: 1752-0509-7-96-S3.pdf-2-Unnamed_3
Genes (14): EGFR EP300 ESR1 GRB2 HDAC1 HDAC5 IKBKG MYC TP53 TRAF6 UBC YWHAG YWHAQ YWHAZ

Column: 1752-0509-7-96-S3.pdf-3-Unnamed_3
Genes (12): EGFR EP300 ESR1 HDAC1 HDAC5 IKBKG MYC SRC TP53 TRAF6 UBC YWHAZ

Column: 1752-0509-7-96-S3.pdf-4-Unnamed_3
Genes (8): EGFR HDAC1 HDAC5 TP53 TRAF6 UBC YWHAG YWHAZ

Column: 1752-0509-7-96-S3.pdf-5-Unnamed_2
Genes (13): EGFR EP300 ESR1 GRB2 HDAC1 IKBKE IKBKG MYC SRC TP53 TRAF6 YWHAG YWHAQ

Column: 1752-0509-7-96-S3.pdf-6-Unnamed_3
Genes (10): EGFR ESR1 IKBKE IKBKG SRC TP53 TRAF6 UBC YWHAG YWHAZ
